Paper: PMC5330765
Source: Rummagene, which extracts columns of genes from supplementary tables. Genes are given as human symbols even where the study used another organism, and not in the table's order.

Column: jocmr-09-233.nxml--Mediator
Caption: contribution of different immune interactions, chemokines, adipokines, oxidative stress and neuroendocrine factors [76, 77]. **Table 2**  Inflammatory Mediators Implicated in Hepatic FibrogenesisIL-1IL-33TNF-αIL-17IL-20IL-22IFN-γCCl2 (MCP-1)CCL5CXCL9CXCL10CX3CL1TLR4TLR2TLR9TLR3TLR7
Genes (12): CCL5, CX3CL1, CXCL10, CXCL9, IL17A, IL1B, IL22, TLR2, TLR3, TLR4, TLR7, TLR9
